Paper: PMC5762683 (part 1 of 3)
Source: Rummagene, which extracts columns of genes from supplementary tables. Genes are given as human symbols even where the study used another organism, and not in the table's order.

Column: 41598_2017_18480_MOESM3_ESM.xlsx-DEGs_Identified-Table_S2_Complete_lists_of_the_DEGs_detected_by_either_edgeR_or_DESeq2
Caption: cut-off of FDR = 0.1. Details of the DEGs can be found in Table **S2**  Table S2
Genes (1466): H2AC6, ELF1, BBLN, SWI5, ESRRA, UBR2, COQ4, ERO1A, FCHO2, ALDOA, PIK3IP1, LIMK1, AP3B1, SNX8, GTPBP6, NTMT1, ZNF79, TKT, FBN2, PLXNB2, ASPG, HEATR1, ARF1, WNT3A, RALGDS, DCXR, RPS16, PUSL1, SYTL1, UQCRC1, TRIM28, ITGB5, FRK, SLC16A7, PPIF, ATF6B, GGA1, DOP1A, MRPL20, TCEA2, JDP2, PFKL, ANKRD13C, FBXW5, KCNB2, RPL28, B3GAT3, SLC12A7, PYCARD, PPFIA2, HGS, RAPGEFL1, FLNA, STIM2, SART1, PLD3, TEAD3, KYAT1, SEMA4C, CCND2, DENND1B, GAA, PIK3C3, SSNA1, CD109, DGKZ, TSPOAP1, TNFRSF14, SPSB2, EIF3G, GRAMD4, CDC42BPG, ZNF496, NTHL1, FASTK, SCARA3, ERMP1, PIEZO1, PRMT1, APOBEC3B, EPS8L1, SLC35A3, UBA6, GGT7, GRIA4, COX4I1, ZMYND19, BAP1, PTEN, IKZF2, CYP2W1, NME3, PMM1, CLIP1, RABGGTA, BCL9L, SSH3, ALKBH5, BCLAF1, FHIP2B, NAPEPLD, METRN, PWWP2B, BAD, LGALS9B, RANGAP1, ERBB2, ATOSB, KIFC2, RRP1, RFXANK, MXRA5, MORC3, BMP3, PRSS36, ENAH, PLAU, RPS6KB2, SIRT7, GDI1, CCAR2, SLC2A4RG, GNG7, AIP, RPS6KA1, SHISA4, THRA, DOK4, ATP2B1, CLU, SH3GLB2, FAU, FKBP8, ASAP1, POLR2E, HOGA1, PCNX3, RNF31, SMC5, MYSM1, LRFN4, MRPS30, SLC4A2, VPS51, BTBD2, FBXL17, RHOT2, LIG4, WDR81, ZNF446, CHID1, MGMT, NUP133, CCDC186, NR4A1, RPS9, NEURL4, PCED1A, COL25A1, BRWD3, GALNT7, UNC45A, PLEKHG5, TENT5A, EPS8L2, G6PC3, MAP2K7, TSEN34, CLASRP, OTUD4, ESPN, PLEKHM1, CIAO3, RHBDD2, PHLDB3, ZDHHC18, LATS2, LMNTD2, JAG2, MYG1, NCS1, TADA3, PDZD8, LNPEP, LSM7, COL7A1, BAIAP2, CARMIL3, RNPEPL1, TECPR1, SEMA3F, CSK, ROR2, USP25, CTU2, RNH1, D2HGDH, CCDC6, ANKRD13D, SMARCAD1, TRPV6, CYB5R3, TIGD5, SOS2, TOM1, SELENON, GAS2L1, SEC24A, ZBTB17, TAB3, WBP2, TMPRSS3, TNPO1, NACC1, MRPL4, EPHX1, CRYBG2, PHF20L1, MGAT1, CYB561A3, CCS, H2AC20, TSKU, WDR18, C2CD5, POP7, LY6E, DEF6, CLIP2, RGS3, MLPH, PAWR, ZNF668, ANKK1, ITGB4, FBL, NUDT1, CSNK1E, RYR2, ZNF598, MTCH1, TNS3, PARP10, MCRIP1, BRAT1, STK11IP, TCIRG1, DPP7, SPHK1, CBX2, TPRN, EPHA7, ZNF837, AURKAIP1, ZBTB22, ARHGEF10L, ASCL2, GDAP2, TMEM184B, CHST3, TRIM47, PTPN4, SLC25A42, DDX39A, ARHGDIA, SACK1G, OSBPL5, PLCD3, KANSL1L, NDUFS7, LZTS2, SRC, DDAH1, SH2B1, BAZ2B, SH3BP5L, WDTC1, H2BC4, SPRYD3, NADSYN1, TGM1, PLA2G4F, USP38, ABHD6, LY6D, DMTN, SUGT1, PTP4A1, LRRC8A, MON1A, GSDMD, HES5, PIH1D1, TRIP6, ASCC2, CCDC124, NECTIN1, PRPF31, DUS1L, CHLSN, FPGS, IDUA, TMEM184A, TIMP1, REV3L, FDXR, TFEB, CC2D1A, SOX15, SPPL2B, TBC1D9B, ADGRG6, SFN, TPR, RPS5, GTPBP1, PAK4, ZNF513, CTBP1, RICTOR, SIPA1L1, JUNB, CTNNBIP1, PTPRZ1, ATP6V0E2, CAVIN1, TET2, EXOSC4, RUVBL2, FABP6, CD151, GPER1, IRF2BP1, PC, SCAF1, AP1B1, RNF126, ALDH16A1, HSD17B12, NXN, GAB1, FLOT2, UBTD1, KIF26A, SRM, TNNI2, PRPF40A, PNKD, ZDHHC12, NISCH, GCC2, TP73, B4GALNT3, VGLL3, LRRC20, STK11, PNPLA2, LDB1, DHPS, FCGBP, MPND, ACADSB, GPC1, ZFAND2B, SLC2A5, PI4KB, B4GALT7, NGFR, RBM10, CYP26B1, CIZ1, RAP1GAP, RIOK3, MGA, GALE, CARHSP1, STX5, RGMA, B3GALT4, SECISBP2L, IL22RA1, BRF1, MGAT4B, RPL36, AFMID, CDK2AP2, CALML5, DPM3, SLC5A3, RNF220, PHLDA3, RNF144B, PRKD2, TECR, DPYSL3, GTF3C5, FAM193B, CAPG, GPR153, OSGIN1, NUMA1, GET3, ADCK5, ABHD17A, TSSC4, TNIP2, TENT5B, ASL, PTPRU, JMJD8, ALDH3A1, AP4E1, ZNF385A, PAM, SCUBE2, ROGDI, H1-4, CUEDC1, FASTKD4, ZDHHC8, KIAA0930, GSN, CIC, PSCA, TAPBPL, LGALS3BP, RETSAT, C12orf57, LLGL2, RHOV, C1orf35, RAB11FIP3, TAB2, RPL8, IPO13, CCDC102A, CEP97, KRAS, IREB2, SZRD1, SLC25A39, PTPA, LONP1, IER5L, VPS9D1, CDC25B, DDR1, ITPK1, DBP, DAPK3, CRY1, SPTBN2, HS6ST1, POFUT2, LRP1B, VAV2, NUPR1, TJP3, MYBBP1A, STUB1, HDAC5, RARA, KMT5C, ECSIT, LAD1, NFE2L1, PPP1R35, GRK2, CHPF, ZBTB7C, PLEKHF1, MROH6, TRIP11, GAS6, SBF1, DMXL2, TRMT2A, LLGL1, ELOF1, CASKIN2, SLC7A5, TPRG1L, FAAP100, FTL, PLXNA1, ATP2C1, KIAA2013, RPS8, CORO1A, MMP14, IFRD2, TBC1D2, PER1, IDH3G, PLLP, ARFGAP2, MOB2, PSMG3, TRMT1, ALKBH7, MAPK11, HNRNPU, RBM38, SETBP1, ERGIC2, ERCC1, RANBP3, AGPAT2, IFI35, TIMM17B, AKT2, IRAK1, TPP2, RPL35, PTPRC, RPS6KA4, PUF60, SGSM2, SUV39H1, PIN1, ARHGAP27, BRMS1, SCAMP3, SENP1, BAZ1A, POLRMT, QRFP, DNER, VASP, SLC61A1, CSNK1G2, DNAJC13, RLIM, NELFB, SLC6A17, JUP, PPP5C, DGCR2, LARP1B, STXBP5, MAN2C1, CNKSR1, CCHCR1, CACNA1H, SPINT1, PTOV1, R3HDM4, PPP1R37, GRN, RPL18A, DLL1, RASGRF1, GNPTG, GIT1, NT5C, PLA2G6, RANBP6, HDAC11, MECOM, DNAL4, MAGI3, PDS5B, ABCA2, EEF1D, PGGT1B, POMGNT1, AKNA, RAPGEF5, SLC38A10, HSF4, PQBP1, SHARPIN, MAPK8IP3, FBXL15, MAP7D1, KRABD5, ST14, KCTD3, ASAP3, ACO2, SLC66A2, ELOB, FBXL19, PNPLA6, SFRP1, CST3, PCNX4, BRI3, FGFR3, ZYX, COQ8B, CACTIN, SBNO2, TSPAN15, GSTZ1, G6PD, ATP11B, TCF25, BCR, HDAC7, PPP4C, ALYREF, NOC2L, BICDL2, IGFBP2, C19orf53, THAP4, DAAM1, S100A11, FLYWCH2, PPM1M, PRICKLE3, FOXN1, CTR9, CD82, SERTAD1, CAMKK1, STXBP2, ZNF512B, ARRDC1, PRLR, CD81, MAP3K11, TFRC, RBMS2, EFNB1, FER, AP5Z1, CHMP1A, CAPNS1, RACK1, RAD23A, PTPRS, DDX46, PPP1R26, LMF2, SHANK3, ZC3H3, C1orf159, TMCO4, INTS11, CCDC159, IKBKG, NR1H2, INF2, ACD, TOR2A, SCARA5, PLEC, ATP6V0B, LRATD1, EPHA1, VPS50, DLX3, DCBLD2, MIA3, ITGA3, RPUSD1, NPDC1, EDF1, FOXRED1, TMEM259, TTC13, PYM1, PTK2B, USP47, MICOS13, ZNF574, GUCA1B, LGR6, PLS1, ZNF100, TBC1D25, USP11, SAMD9, RHOC, TUFM, GFER, ARFGEF1, DHX34, INKA1, PPIP5K2, CROCC, DBN1, E4F1, ATG4D, SMC6, MLST8, AP1M2, FURIN, GPR137, NUDT8, COX8A, WNT9A, VPS37C, SDF4, DHRS3, XAB2, OGDHL, RABGAP1L, KEAP1, GLDC, CNOT12, SCAMP4, PGAP6, TRPV4, GOLGB1, HSPA4L, PPP1R14B, WNT10A, HS3ST6, FAM234A, TMEM33, ARHGEF1, CPSF4, ALDH4A1, GTF2IRD1, SLC25A6, EFNB2, H2BC21, HSPA2, DYNC2I2, TMEM115, OXSR1, ASMTL, SGTA, CAPN1, B3GNT8, ZNF431, TMED1, RAPGEF3, CPSF2, CCM2, NUDT16L1, BORCS6, TRPS1, TLE5, ACOT7, ABTB1, PHRF1, ARHGAP25, STX10, MXD4, ZNF326, MPZL3, EEA1, IMPDH1, RPL3, FAT3, CARD10, OPLAH, COL18A1, RASSF7, MTMR10, ULK3, COMT, ABCB8, DSG3, SPATA20, ATAD3B, MIB2, AQR, SCYL1, KLC4, RGL2, P4HB, APOL6, RAB17, POLD2, AKAP8L, SCMH1, NCKAP5L, BLTP3A, TLE2, HMG20B, PKN2, SLC48A1, PRSS8, TNIP1, SEMA4B, TNKS2, RSPH1, SLC52A2, SERF2, PCDHB8, PLCB4, GRINA, TTLL12, CTSD, ABCA12, PAICS, SPAG7, BTBD6, DNAJC5, PRKCZ, TBL3, USP53, SLC39A13, GPX1, PLXNB3, PRKCSH, ACAP3, FAAH, WASHC1, FES, INSYN1, IDE, NDUFA3, PITPNM1, TYSND1, ZFTRAF1, PRDX2, STK17B, TRABD, RHPN1, SLC2A1, GRK6, KRT78, NDUFV1, HAGH, PICK1, POF1B, NELFA, AKT1S1, STAB1, CRY2, GPR108, WNT5A, FAM3A, ZNF358, EFR3A, RAB11FIP4, USP8, MAP2K2, KCTD17, KRABD3, CLIC3, GBE1, INTS1, UQCR10, POMGNT2, SLC10A3, TARS2, RNF40, NSMCE3, ING5, USF2, GNAI2, MEPCE, MAP3K14, PGLS, HELZ, ARAP1, PDAP1, RIN1, BHLHE40, ZNF283, LYPLA2, WNT4, KCNN4, THAP3, OGFOD3, HOMER3, ITPR2, ASPSCR1, PACSIN3, XKR4, FAM43A, FIS1, ROCK1, SLC7A11, TSC22D4, MIEN1, SELENOM, TLE6, CBLC, PDK2, MROH1, ZNF768, HELZ2, MIIP, ZNF362, COPE, ECE1, ARHGEF16, NAA10, PPP1R12C, TEX264, SOX12, CDC37, ATP5F1D, PLA2G4A, NAPA, RPS28, EME2, CEP131, ARSA, TBC1D22A, CBR1, RALGAPB, RLF, CCND3, RAD50, PISD, TUBB4B, GPAA1, TMED7, SCAND1, GRB7, HSPA4, GMPPB, AFF4, GUK1, APRT, AXIN1, FIGNL1, EIF3K, BOK, FBXW4, MAP1S, WFS1, SCYL2, ATG2A, NR1D1, CDK18, ZNF638, POR, CLC, RYR1, GBA2, CLDN1, ZNF316, TMEM129, PLEKHG3, CENPB, EVPL, SELENOO, FBLN2, ESS2, PALM, SLC12A4, PRKCD, PFKFB3, MPPED1, LRRN2, IGSF9, SUPT5H, TRMT61A, E2F4, EPHB6, DTX3, L3MBTL3, HR, MSLN, ASCC3, AKAP9, AHDC1, MRPL55, CNPPD1, USO1, IFITM10, RPS15, OTUB1, NCOR2, ABLIM2, ARID2, PGAP3, LRPAP1, STEAP4, FAM53B, TRAF2, SLC25A11, NR4A2, YPEL3, AGRN, CAMSAP3, TMEM250, C1orf226, CLCN7, RALGPS2, SIVA1, SUSD4, ACAA1, CPD, RTL8C, ARHGEF19, WDR62, TSPAN17, ARL4D, NAA15, MAF1, ASTN2, PLCL1, METTL27, MZT2A, MYL6B, CORO1B, PTAR1, YIPF3, NUBP2, SSU72, PLD2, RNF187, ABCD1, UBXN1, PPCDC, SCAP, METTL26, USF1, HRAS, TRAPPC6A, ZNF865, TAF6, FAM135A, PLPPR2, NPLOC4, TMC6, SLC35H1, FAM50A, GDPD2, RGS14, FBXO27, SLC27A1, NDUFS8, TIMM13, NEDD1, CALML3, PDZK1, ZFYVE16, L3MBTL2, SSBP3, OTOP2, MICALL2, BCAT2, ABL2, PKP3, EPHB3, TBC1D12, RFNG, SLC35C1, LCAT, DRAP1, HSPH1, VOPP1, PSKH1, ATP5MC2, TMEM134, INO80E, ADAP1, ANAPC2, H1-10, MAN2A1, PTPRK, NCLN, KLHL21, AP1G1, RIMOC1, IFI27L1, GPRC5B, ZNF219, LIX1, BCO2, RAB27B, EML2, CDIP1, LRP5, ZNF614, CCDC88C, OCLN, TKFC, SELENBP1, BOC, HEXIM2, SLITRK6, SCRIB, HOOK2, GPS1, METTL25B, NIBAN2, TMEM120A, CLMB, KIFC3, TP53INP1, HSF1, ETS1, KCTD8, CD2BP2, AFAP1L2, LYPD3, CACFD1, EPHB4, GNA11, ACTR1A, FLYWCH1, THEM6, IGFBP6, ZNF335, PHIP, SGSM3, SGMS2, PTGES2, PMVK, CISH, BCAM, KXD1, BNC2, INAVA, TMC5, FOXK2, STAG1, LAMA5, ARL8A, RUSF1, STK40, STAT6, MOGS, DHX57, PHLDB1, FADS3, ITPKC, NCOA3, IPO7, DNAJC4, MVP, TMC4, NEBL, ARHGAP32, STRN, RAI1, CLPTM1, TUBA4A, PLEKHN1, LPP, TDG, PSMD3, PPP6R1, NOTCH1, ATP13A2, SCAMP2, PYCR3, C19orf25, PLEKHM2, P3H2, TADA2B, N4BP2, CLTB, EPHX2, SLC35F6, SORBS3, CRLF1, TMEM79, PRODH, CLUH, MRC2, GUCD1, MFSD2A, GSTP1, NDUFB7, U2AF2, SOS1, MST1, RRP7A, PLA2G15, DSE, FSTL3, CDK16, AKR7A2, TBCB, DHX29, ARPC4, E2F2, CDC42EP1, CEP170B, FBXO2, ST6GALNAC4, DGKQ, RBCK1, SNN, SPRR3, FSCN1, SAMD8, CFAP410, STARD10, AUP1, ADAM15, HDAC2, TUBG1, BCAR1, THAP7, RPS19BP1, GPRC5C, ZMAT5, DUS3L, PEX16, RIF1, CNN2, GJB5, RPLP2, MBD3, LPIN3, HPS1, C2CD2L, LARGE2, HOOK1, AMMECR1, QTRT1, YIPF2, HYAL2, LRIG1, RASA3, CCDC93, GPD2, PPP2R1A, HCFC1R1, SCAMP5, ZBTB7B, SYTL4, SAMD3, MCTP2, DICER1, SEPTIN5, SLC6A9, HES2, STK25, GRHPR, ROPN1B, B4GALT2, SMC3, SUN2, SMCHD1, CCDC22, MRPS2, SNRPB, CYC1, WRAP73, ADGRL2, CSNK1D, BMP7, SNRNP70, DVL1, REEP6, XYLT2, LATS1, TELO2, POLR2L, TRIP10, ZC3H7B, SLC6A14, ACADS, MKNK2, SSR4, FCGRT, LMNA, GJB3, THOC2, NKPD1, MUS81, TUBGCP2, EHF, PLEKHG6, CPSF1, KATNB1, VPS28, RHOBTB2, HIP1R, CCDC157, SQSTM1, TINCR, MDFIC, HEATR5A, TMEM161A, SYNGR1, ARFGAP1, ELOVL6, SYNGR2, RABEP2, PDE7A, TFPT, GTF2F1, MISP, SLC35A4, RXRA, SYT8, GNB2, CAMSAP2, MICALL1, NMRAL1, CFLAR, C11orf68, CTSF, NHERF1, STAP2, CTDSP1, MED16, SERPINB13, LFNG, DNM2, HSPB1, TMEM135, PKD1, PPDPF, DAB2IP, COG5, ID3, SLK, CIB1, RASAL2, RPLP1, RAB1B, ZBTB48, PIDD1, GMPPA, MOSPD3, RAB40C, BET1L, FAM174C, SH3GL1, PLCB3, SPOUT1, USP20, TSPAN9, PAQR7, NABP1, LMAN2, MET, RHOD, COASY, NOS2, MAP4K5, DNAJB2, PALS1, NFKBIB, GPKOW, NT5DC2, VPS13A, ARHGAP29, FIBCD1, BCAT1, DCPS, QPCTL, UBE2S, CBX7, BMP1, AKT1, H6PD, KMT2E, ARAF, TAFAZZIN, RELA, ZNF653, ADGRG1, TEAD1, PHPT1, OPHN1, SNCG, KRT15, ISG15, TMTC3, ZER1, PHLDA2, LMNB2, SENP7, MT1X, EML3, HYCC2, BSG, RTN4RL1, PLXNB1, PTPRN2, KLHL17, GOLGA4, BOD1L1, DDX54, CAPS, ITGB8, PHF1, CCDC85B, PPP6R2, SREBF1, ARHGAP23, ZNF500, DMXL1, SF3B5, AAMP, CCDC24, TMEM200A, ANKRD26, CACUL1, DPP9, C5orf24, TMEM45A, FKBP2, DUSP7, FBXO44, AGAP3, SLMAP, CYP2S1, MED24, CCDC12, REXO1, PPP1R16A, GADD45GIP1, HSPA1A, TRIP12, TMEM54, SH3TC1, CLIC1, FCSK, PLOD1, EFNA1, DCAF15, MIF, ULK1, CUL4B, TEF, NOP53, SNAPC2, SMARCB1, IRF3, FA2H, NAPRT, ZBTB45, SCRN2, SLC8B1, ERCC2, TRAF7, PLCD1, TMEM222, GMPR, GIPC1, DAGLA, PCDH19, TOLLIP, RARG, SETX, STIM1, SLC12A9, CDC34, PTK7, CSRNP1, NINJ1, SH3BP2, ADRM1, TNK2, KIF2A, CAMK4, FZR1, N4BP1, UBXN6, SH3BP1, PPP1CA, FARSA, DDRGK1, CPAMD8, ANK3, RBM42, CARD19, GLYCTK, RPL10, PHF3, ZNF710, ISOC2, NAA38, PTGS2, MCRS1, CPTP

Column: 41598_2017_18480_MOESM3_ESM.xlsx-DEGs_Identified-Unnamed_1
Caption: cut-off of FDR = 0.1. Details of the DEGs can be found in Table **S2**  Table S2
Genes (1467): C19orf53, GGA1, FBXO27, RHBDD2, FER, ARHGEF10L, LRRC8A, MAF1, DSE, CAPG, MGMT, PIEZO1, CPSF4, CCM2, GPD2, UBXN1, TMPRSS3, AGAP3, YPEL3, AP4E1, RAB11FIP3, CNN2, SHARPIN, CIZ1, MORC3, ABCA2, ACAA1, PLS1, THRA, CHMP1A, TEAD3, PRKCSH, SCAMP2, FAM193B, THOC2, GALE, RELA, REXO1, EFNB2, KCTD3, PISD, TEX264, POMGNT2, TKFC, NFKBIB, PRODH, ATP5F1D, FKBP2, ISG15, MECOM, GAS2L1, ACOT7, TRPV6, TMEM161A, TRMT2A, BET1L, TBC1D22A, CDK2AP2, COL18A1, THAP3, PKP3, ADAP1, TBC1D9B, LRPAP1, ARFGEF1, KXD1, CCDC24, PSMG3, GLYCTK, SH3GL1, RAB40C, LCAT, ESS2, TIGD5, NAPRT, MPPED1, PHLDA2, PKN2, SELENOO, CC2D1A, OSBPL5, BTBD2, ACADS, RASGRF1, PUSL1, NINJ1, FPGS, LGALS3BP, JAG2, SCYL1, RAB17, DICER1, TMED1, GPKOW, KCNN4, PTPRK, LGR6, PTGS2, SAMD3, NOC2L, CCDC22, PUF60, GFER, RALGAPB, CLIP2, NISCH, RHOT2, DUS3L, SOS2, U2AF2, CALML5, HCFC1R1, PALM, CHLSN, STEAP4, CYP2W1, PDK2, AKT2, NMRAL1, MCRS1, TNKS2, UBXN6, WNT5A, RIMOC1, BRMS1, FIBCD1, FGFR3, CIB1, HIP1R, FHIP2B, CCAR2, SFRP1, PHIP, LSM7, PRPF31, SLC4A2, PPP1R16A, SQSTM1, EPHB3, SSNA1, RHOV, FSCN1, REV3L, ATG2A, GJB5, BLTP3A, CAMSAP2, ATP6V0B, IDE, CDIP1, DMXL2, PLXNB3, SLC35C1, SFN, LY6D, ARFGAP2, BMP7, PPDPF, MMP14, SAMD9, ZNF335, VPS28, FAU, SERTAD1, CCDC102A, KLHL21, RGS14, NIBAN2, ZNF668, SHISA4, SECISBP2L, RBM38, TPR, ITGB4, GNAI2, PMVK, SLC7A11, LONP1, DAPK3, TBCB, FIS1, PCDH19, H6PD, MAN2C1, FADS3, NUDT1, FDXR, TRAF2, SLC10A3, BRAT1, ALKBH7, ADRM1, TMEM184A, PLCD1, SLC6A14, BCR, RAPGEF3, PLPPR2, GSTZ1, PDAP1, BCAT2, ZNF500, MKNK2, RIF1, SUV39H1, UBE2S, GOLGA4, ECSIT, GMPPA, HSPB1, SREBF1, CHID1, WRAP73, PRKD2, AKR7A2, TMEM200A, SBF1, ACAP3, MISP, PQBP1, SCMH1, RIOK3, GBE1, SPAG7, TENT5B, PPFIA2, SLK, AGPAT2, TRIP12, ZNF574, ZNF598, ASPSCR1, PLA2G15, EPHB6, PGLS, FRK, TENT5A, EFNB1, MRC2, NEDD1, INSYN1, ASTN2, LLGL1, LY6E, RTL8C, SZRD1, PEX16, EHF, COG5, ABHD17A, RPS5, COQ4, CFAP410, LLGL2, TMC4, BNC2, DVL1, MAP1S, TRAF7, ASPG, SLC2A5, CAVIN1, BMP1, ZC3H7B, TMEM129, MROH1, EPS8L1, SORBS3, HSPA4, CUL4B, CCND3, MAP7D1, OSGIN1, MRPL20, CSNK1E, ANKRD13D, TYSND1, SCARA3, NR4A2, DHX34, PLAU, POLR2E, TUFM, GTF3C5, PLA2G4A, GIT1, PWWP2B, ZDHHC12, TADA3, DRAP1, ZBTB22, PLCD3, SCAND1, PLCB3, PIK3C3, MBD3, RYR2, C2CD2L, PC, PLXNA1, RETSAT, MICALL2, IFI27L1, WDR62, TBC1D12, FZR1, TINCR, HSF1, ISOC2, SLC66A2, LYPLA2, SCRN2, WDR18, HES5, WNT10A, PLEKHM1, CLTB, ZNF431, CNOT12, TMEM184B, ASCC2, NCLN, JDP2, ITGA3, FCGRT, TNPO1, DCXR, NABP1, FBXL19, GPX1, USP47, SETX, PKD1, TNFRSF14, ARRDC1, TMEM54, SH3TC1, JMJD8, MYL6B, SLC12A7, RBMS2, WBP2, NAA10, SPRYD3, PRSS36, MZT2A, TPRG1L, TFPT, ALKBH5, INF2, FLNA, CRLF1, CLIP1, DTX3, EDF1, RASSF7, MPND, HMG20B, CBX2, SEMA4B, QTRT1, NUBP2, RASAL2, STARD10, MOGS, OGDHL, ZFAND2B, ALDH3A1, PCNX3, PLEKHG5, IRF3, SNRPB, NOTCH1, SMARCB1, PTPRZ1, TP73, POMGNT1, ARHGEF19, AKT1S1, BCAT1, RGS3, DUS1L, UBA6, TIMM13, AAMP, GPRC5C, RANBP3, FBXW4, BRI3, PLA2G4F, ALDH4A1, PPP5C, GAA, CLASRP, TIMM17B, PLLP, EXOSC4, LIX1, D2HGDH, E2F2, DDAH1, LATS2, NEURL4, KRABD5, EFR3A, CEP170B, MRPL4, CTSD, ZFTRAF1, H2BC21, CPSF2, DNAJC13, C1orf226, EPHX2, HDAC7, USP8, SYTL4, IER5L, FASTK, HSPA4L, DNAJC4, RABGAP1L, TET2, EPHX1, EFNA1, STK11, SHANK3, ACO2, KIAA2013, HYCC2, SACK1G, REEP6, APOL6, DBP, CCDC85B, UQCR10, NEBL, GUCD1, KLC4, TSPAN17, LMAN2, PSMD3, GRK6, AKAP9, HEATR5A, AMMECR1, ELOF1, MXD4, HNRNPU, ZNF614, MUS81, ABCA12, CDC42EP1, MAP4K5, TFEB, SELENOM, PLEKHM2, DPYSL3, B3GALT4, H2AC6, PDZK1, RALGPS2, CTBP1, BSG, RRP7A, CPSF1, DHX29, HSPH1, ARAP1, SAMD8, MFSD2A, WASHC1, RUVBL2, NDUFA3, HGS, IDH3G, TMC6, GGT7, CNKSR1, GTF2F1, GPR137, ARID2, NGFR, CACNA1H, NME3, CLC, GPS1, TRIP11, SGSM3, C12orf57, RHOC, SCARA5, NDUFB7, USF2, MAGI3, RASA3, AP1M2, ATP2C1, PTPRS, CYP26B1, CCDC12, USP25, CISH, AQR, PSKH1, PRKCD, ZNF653, HOOK2, KIFC3, NTHL1, TTLL12, FKBP8, ARL8A, TAB3, TAB2, HSPA2, IGFBP6, ASCL2, NT5DC2, TRIP6, NAA38, ARSA, FAM53B, SPHK1, ATAD3B, VGLL3, MAP2K7, HRAS, CDC25B, SLC7A5, UBTD1, PRDX2, HDAC11, CAMKK1, NDUFS7, GAS6, IPO13, PGAP6, BOD1L1, PYCARD, SYTL1, DDX54, LARP1B, SMC5, GNG7, LZTS2, MDFIC, RYR1, PHF3, XYLT2, DUSP7, TMED7, MAP3K14, ASMTL, TMEM115, ATOSB, ATP11B, SLC2A1, LRIG1, ACTR1A, RSPH1, TMEM222, MPZL3, OCLN, INTS1, GNB2, CLIC3, TGM1, PPIP5K2, GALNT7, IDUA, CAMSAP3, SCAMP5, SRM, POLR2L, UNC45A, ZNF638, KMT5C, SPTBN2, SSBP3, GSTP1, BMP3, HOOK1, DHX57, PIN1, UQCRC1, SEMA3F, ZNF513, CUEDC1, ZDHHC18, FLYWCH2, USO1, ERCC2, NCOA3, CYB561A3, SLC61A1, COX8A, SGTA, SLC25A39, PNKD, STIM1, DNAJC5, ANKRD26, SPOUT1, METRN, ECE1, ZNF446, MOSPD3, FBXO44, SMC3, LMNB2, MICALL1, PTPRN2, RPL35, CRY2, DNAJB2, SMCHD1, BAZ2B, POLD2, SLC35A3, ADGRG6, RLIM, RPL28, WNT9A, ROCK1, MYSM1, VAV2, PHRF1, C19orf25, B4GALNT3, MCRIP1, GDAP2, C1orf35, CDK16, XAB2, CHPF, AXIN1, SMARCAD1, STK40, PLCL1, GOLGB1, NOS2, RPL18A, AIP, DNAL4, LMNA, PLD3, OTUB1, ID3, MIF, RGL2, TOR2A, DCAF15, NUDT16L1, QPCTL, RAP1GAP, VPS9D1, RPL36, CLDN1, SSH3, ERGIC2, TMEM250, USP53, AGRN, POF1B, ZFYVE16, SPSB2, LRATD1, CDC37, ROR2, DMXL1, GRAMD4, STK17B, ALDOA, SLC27A1, MLST8, STXBP5, FAAH, GRIA4, ATP5MC2, SUSD4, GJB3, PTK7, PLEKHF1, TNIP2, RLF, TRMT61A, METTL25B, PFKL, MTCH1, SLC52A2, GAB1, GRINA, PTPN4, PYCR3, NUDT8, HEXIM2, SH2B1, SLC38A10, PCED1A, PLXNB2, POFUT2, HAGH, TNNI2, ABCD1, PTEN, ANK3, PICK1, FBXW5, ATP13A2, FURIN, SH3BP1, TNIP1, IMPDH1, MIA3, ANKRD13C, GRN, CPD, NAA15, TUBGCP2, CTNNBIP1, ZNF837, KLHL17, CAPN1, ROPN1B, ABL2, CST3, KATNB1, CD109, METTL27, LATS1, ITPK1, ABLIM2, KIF26A, STRN, IFRD2, ZNF362, ARHGAP29, PPCDC, STAB1, ARHGEF16, RNF126, DLL1, SIRT7, TMEM120A, CCDC159, BCLAF1, MRPL55, GET3, RAB11FIP4, ITGB5, HS3ST6, DGKZ, LAD1, PIDD1, LMNTD2, WDR81, EPHA7, APRT, RNF220, ATG4D, KRT15, CCND2, TBC1D2, AKAP8L, CCDC186, LIG4, PPP1CA, VPS50, RARG, ARAF, RTN4RL1, CIAO3, CLPTM1, DHRS3, PHLDB1, PI4KB, PLOD1, MON1A, NHERF1, GRB7, SNAPC2, LYPD3, USP11, ZBTB17, TOM1, PIH1D1, PPP6R2, ACD, STAP2, JUNB, SLC8B1, SF3B5, PGAP3, ADGRL2, EEF1D, TEAD1, C5orf24, GTPBP1, ARHGDIA, SLC6A17, NAPA, IFITM10, NCKAP5L, IKZF2, HR, ZNF283, B3GAT3, STAT6, PMM1, SOS1, NAPEPLD, IGFBP2, PHF20L1, HELZ, CPAMD8, HEATR1, RAPGEFL1, DENND1B, ITPR2, CACTIN, SOX15, CEP131, KEAP1, TSC22D4, CLIC1, RBCK1, CBLC, ELOB, GDI1, ATP2B1, SUGT1, B3GNT8, CALML3, SPPL2B, SYT8, NTMT1, TELO2, COL7A1, PGGT1B, CNPPD1, CCDC124, EPHB4, CAPS, RPUSD1, KRABD3, H2AC20, MSLN, STAG1, FARSA, SCYL2, TCF25, NPDC1, CLMB, BCAM, RNF144B, MET, PTP4A1, ARHGAP27, P4HB, PALS1, AKNA, RXRA, BCAR1, SLC35A4, IFI35, MRPS30, ERBB2, R3HDM4, PRKCZ, DEF6, PPP6R1, SUN2, DDR1, RPS28, NXN, BAZ1A, OTUD4, EEA1, MLPH, TFRC, SNCG, PPP1R37, PLEKHG6, COPE, MT-ND6, SLC39A13, RPS6KA4, DGKQ, PRSS8, PLCB4, ESRRA, RHOD, DOP1A, DDX46, EML3, TMC5, SYNGR1, PDZD8, PLEKHN1, TKT, AP1G1, LDB1, SLC48A1, CAMK4, INO80E, SH3BP2, ALDH16A1, PDE7A, RNH1, BHLHE40, SLC6A9, PHLDA3, L3MBTL3, MIEN1, PPP1R14B, RGMA, SEMA4C, PRICKLE3, C1orf159, SCRIB, STXBP2, LAMA5, RAB27B, DOK4, SIVA1, STIM2, OPLAH, TUBA4A, ABHD6, GPER1, PSCA, SERF2, NBL1, G6PC3, TP53INP1, SBNO2, PLEC, PYM1, ABTB1, RPS15, KYAT1, PDS5B, MICOS13, GBA2, PITPNM1, HES2, SDF4, RPS6KA1, C11orf68, DPP7, TIMP1, FES, ARF1, VPS13A, PPP4C, METTL26, GSDMD, GMPPB, FOXRED1, AFMID, GPAA1, STK11IP, FOXN1, IPO7, ZNF358, NCS1, ZBTB7C, ANAPC2, DCBLD2, SMC6, TADA2B, TARS2, CACFD1, PTPRU, RNF40, CRYBG2, SYNGR2, IGSF9, SCAMP3, FBLN2, CFLAR, CPTP, USF1, PTK2B, GDPD2, GLDC, RFLNA, LIMK1, AFF4, RPS16, DDX39A, LPIN3, DMTN, C2CD5, FAM43A, BCL9L, CD151, CHST3, NUP133, KIF2A, POR, MAP2K2, TECPR1, BRWD3, GPRC5B, AFAP1L2, NACC1, RARA, MYBBP1A, SEC24A, PTGES2, BCO2, IKBKG, RAD23A, MAPK11, NFE2L1, NOP53, ASAP3, DSG3, COQ8B, SNRNP70, ENAH, RANBP6, ANKK1, PTAR1, STUB1, ZBTB7B, LRP5, FAAP100, FTL, VPS37C, CROCC, RRP1, MROH6, LRRC20, SLC25A42, FAM135A, CTU2, PPP1R35, DNM2, DPP9, CASKIN2, VPS51, ATP6V0E2, CD2BP2, IRAK1, GSN, ZYX, ARL4D, MST1, BOK, ST6GALNAC4, NECTIN1, PTPRC, FA2H, EME2, ARFGAP1, BOC, STX5, FABP6, ESPN, SSU72, THAP7, CCDC93, HDAC5, HS6ST1, RNPEPL1, IREB2, PRMT1, RAD50, CAPNS1, DLX3, GRK2, PTPA, OXSR1, TAPBPL, AP3B1, ELOVL6, GTF2IRD1, CORO1B, PFKFB3, ZNF710, ASL, INKA1, GNPTG, BAD, ZNF326, ADGRG1, ACADSB, MGA, NCOR2, ZER1, IRF2BP1, MGAT1, STX10, TCEA2, PTOV1, MED16, GRHPR, OGFOD3, DDRGK1, PAWR, CCDC88C, PLXNB1, SCAP, CCDC6, EVPL, MTMR10, CCDC157, CDC34, PHLDB3, PRPF40A, EML2, TSEN34, SENP7, KRT78, TEF, SLC12A9, MIIP, PCNX4, FSTL3, LRFN4, ALYREF, NKPD1, ROGDI, COASY, PPP2R1A, SETBP1, NELFA, SIPA1L1, CENPB, RIN1, CTR9, TBC1D25, LGALS9B, PLEKHG3, ABCB8, SENP1, RALGDS, OPHN1, ZMAT5, KMT2E, H1-4, ZNF100, ARHGAP32, TSKU, SLC35H1, ARHGEF1, EIF3K, RAI1, PIK3IP1, CBX7, GIPC1, HSPA1A, BRF1, WNT4, AUP1, ZNF219, RPLP2, E2F4, SUPT5H, TSSC4, ZNF512B, RPS9, ADCK5, EPHA1, FAM50A, TJP3, CSNK1D, TMEM135, TLE2, USP38, RICTOR, RUSF1, RFNG, FCGBP, BTBD6, CIC, CARD10, SELENON, SH3GLB2, CDK18, MGAT4B, AHDC1, STK25, H1-10, FAM234A, PPIF, TRAPPC6A, CARHSP1, TMEM79, TCIRG1, SH3BP5L, RABGGTA, RHOBTB2, FBN2, ARHGAP25, SCO2, NUPR1, TLE6, TSPAN9, TUBG1, SERPINB13, TECR, SCAMP4, TAF6, TRPS1, MOB2, CSNK1G2, HSD17B12, ST14, HYAL2, RACK1, KIAA0930, MED24, ARPC4, HELZ2, ERMP1, TBL3, LNPEP, CYC1, TRPV4, ZNF496, GPR108, FAM174C, ZDHHC8, SRC, PLD2, DAGLA, EPS8L2, FAM3A, SLC25A6, CLCN7, CARD19, RBM10, BBLN, BICDL2, LRRN2, LARGE2, MXRA5, DHPS, UBR2, MAN2A1, TRIM28, DGCR2, E4F1, EIF3G, INTS11, B4GALT7, DAB2IP, YIPF3, NDUFS8, SOX12, CD81, PAICS, N4BP1, MCTP2, SWI5, TDG, VOPP1, RPL8, MAP3K11, AP1B1, TRABD, PAK4, KCTD17, RFXANK, APOBEC3B, RPL3, PER1, CYP2S1, SLC35F6, ATF6B, THAP4, COMT, ING5, SGMS2, XKR4, TMEM45A, NR1D1, SPINT1, GMPR, FCHO2, SLMAP, WNT3A, AKT1, HSF4, RHPN1, PAM, TMEM134, SSR4, ITGB8, RBM42, PNPLA6, PACSIN3, CARMIL3, NADSYN1, ASCC3, WDTC1, LMF2, PCDHB8, BAP1, CLU, KCTD8, TLE5, CTSF, JUP, NT5C, ULK1, ARHGAP23, DNER, NDUFV1, AURKAIP1, RNF31, TSPOAP1, ELF1, RPS6KB2, PARP10, RAPGEF5, LPP, POP7, SNN, RABEP2, SLC25A11, HDAC2, P3H2, B4GALT2, GUK1, POLRMT, RAB1B, ZBTB48, SLITRK6, MVP, FBXL15, RPLP1, DBN1, TPRN, ZNF865, RPS8, CCHCR1, ZBTB45, CORO1A, PLA2G6, MIB2, TUBB4B, FLOT2, SGSM2, ZNF79, ZMYND19, IL22RA1, FLYWCH1, SPATA20, FCSK, GADD45GIP1, CEP97, MYG1, PRLR, TRIM47, TNS3, WFS1, PHF1, TOLLIP, ULK3, SNX8, TSPAN15, SLC2A4RG, NR1H2, COX4I1, GPC1, CBR1, SLC5A3, RPS19BP1, HOGA1, YIPF2, CSK, FIGNL1, L3MBTL2, KANSL1L, SART1, FOXK2, ERO1A, TRMT1, ZC3H3, RPL10, SLC12A4, PPP1R12C, DYNC2I2, OTOP2, HPS1, LRP1B, CSRNP1, RNF187, TPP2, NUMA1, CD82, THEM6, TMCO4, DCPS, MT1X, PAQR7, MAPK8IP3, CTDSP1, ZNF768, ERCC1, TRIP10, TNK2, GCC2, NPLOC4, TMEM259, NSMCE3, G6PD, GUCA1B, FAT3, GNA11, ZNF385A, ITPKC, FBXL17, QRFP, CACUL1, PPP1R26, TMTC3, MRPS2, DAAM1, TTC13, ASAP1, FASTKD4, RANGAP1, CRY1, PHPT1, PNPLA2, MEPCE, INAVA, LFNG, VASP, S100A11, CCS, NR4A1, PPM1M, USP20, SPRR3, BORCS6, FBL, KRAS, HOMER3, NELFB, GPR153, CLUH, SLC16A7, FBXO2, GTPBP6, ADAM15, DPM3, KIFC2, TMEM33, ETS1, CYB5R3, SCAF1, SCUBE2, BAIAP2, COL25A1, KCNB2, AP5Z1, SELENBP1, ZNF316, CDC42BPG, N4BP2
